Paper: PMC9411669
Gene lists read by software from the paper's tables and supplementary files (Rummagene). Names were converted to human gene symbols, whatever the organism studied; row order is not kept.

Column: fvets-09-936978.nxml--Unnamed_0
Caption: strain and was increased by 2 times in cells infected with the K49 strain (**Table 8**)  Differential expression of genes involved in cellular stress response in PBMCs infected with ASFV strains K49 or M78 (FDR ≤ 0.05)ASNSATF4ATF6EIF2AK3XBP1SGK1
Genes (6): ATF6, EIF2AK3, XBP1, ASNS, ATF4, SGK1

Column: fvets-09-936978.nxml--Unnamed_1
Genes (12): HCK, PICALM, ARPC5, HIP1, AP2A2, FGR, ACTG1, VAV1, DAB2, ACTB, PIK3CB, LYN
